Paper: PMC12421948
Gene lists read by software from the paper's tables and supplementary files (Rummagene). Names were converted to human gene symbols, whatever the organism studied; row order is not kept.

Column: NAN-51-e70040-s004.docx-0-Primary_antibody; NAN-51-e70040-s001.docx-0-Primary_antibody
Genes (9): CD163 CD4 CD68 CD8A CHIT1 GPNMB PECAM1 PTPRC SDC1
